Source: Rummagene, which extracts columns of genes from supplementary tables. Genes are given as human symbols even where the study used another organism, and not in the table's order.

Genes (57): B4GALT6 TLR3 PFKL CD151 RBMS3 GADD45A PLXDC2 SFRP2 BCL2L1 AKAP9 TGFBR1 RAMP1 LARP6 SLCO4C1 KCNAB1 PDE3A F3 ACVR2A CRYAB MET DNASE1L1 SDK1 ELMO1 LRFN4 COL7A1 OSTN H4C6 SEMA3D ANK3 SPATA13 SMPDL3A TERF1 DAB1 FRAS1 DUSP1 IL6 PI15 HOPX IGSF10 TMEM119 CYP7B1 ADAM33 CRISPLD2 KAZALD1 MAF SPOCD1 LEP MTUS1 SNRPE ITGA3 CD302 KIT TCF4 GPRC5C EZR FAM111A IGF1
Column: mmc1.xlsx-ChEA_IR_IGH_NGH-Unnamed_29
Caption: Multimedia component 1

Genes (49): ACVR2A AVPR1A SPOCD1 SDK1 FAM111A TBC1D1 PFKL PLXDC2 RBMS3 EEF1A2 HTRA4 GPRC5C TMEM119 GLIS1 MET CYP7B1 MAF ANO4 CD302 SFRP2 RC3H1 DAB1 SMPDL3A KIT ELMO1 FRAS1 ITGA3 KAZALD1 PI15 B4GALT6 F3 PDE3A SNRPE SLCO4C1 LGI4 IGF1 LEP LARP6 BCL2L1 OSTN SPATA13 SFRP4 EZR IL6 MMP17 RAMP1 AR TCF4 AKAP9
Column: mmc1.xlsx-ChEA_IR_IGH_NGH-Unnamed_30
Caption: Multimedia component 1

Genes (47): SLCO4C1 TNFRSF10D AR EEF1A2 IGSF10 SCUBE3 ACVR2A MTUS1 FMO1 TLR3 IL6 RBMS3 TCF4 PI15 SLC24A3 MMP17 TBC1D1 CRISPLD2 TGFBR1 SNRPE MET FRAS1 OSTN TMEM119 KIT ELMO1 GPRC5C BCL2L1 SPATA13 DAB1 PLXDC2 PFKL CD302 B4GALT6 ANO4 GABRA5 PDE3A SDK1 SFRP2 NTN4 SERPINB9 HNRNPA2B1 RAMP1 LEP KAZALD1 ANK3 FAM111A
Column: mmc1.xlsx-ChEA_IR_IGH_NGH-Unnamed_31
Caption: Multimedia component 1

Genes (43): TCF4 AR TLR3 SFRP2 CRISPLD2 DAB1 OSTN SMPDL3A SFRP4 ANK3 TMEM119 MET LIN7A PI15 IL6 RAMP1 SEMA3D ELMO1 MTUS1 HOPX B4GALT6 ABCB5 AKAP9 MAF BCL2L1 GPRC5C KIT OLFM2 SDK1 EZR FRAS1 AVPR1A FAM171A2 EEF1A2 SNRPE SAA1 KCNAB1 MMP17 HNRNPA2B1 PLXDC2 LEP ACVR2A SLCO4C1
Column: mmc1.xlsx-ChEA_IR_IGH_NGH-Unnamed_32
Caption: Multimedia component 1

Genes (42): PI15 SMPDL3A EZR ABCB5 TBC1D1 F3 SLCO4C1 TLR3 CD302 MET KIT MAF SNRPE SLC24A3 HOPX IGSF10 B4GALT6 NTN4 TERF1 HNRNPA2B1 SDK1 SAA1 CRYAB DAB1 AVPR1A BCL2L1 TMEM119 RAMP1 LRFN4 MMP17 TCF4 SFRP2 LEP RBMS3 AKAP9 SLC7A2 PDE3A GPRC5C ELMO1 EEF1A2 H4C6 TMEM168
Column: mmc1.xlsx-ChEA_IR_IGH_NGH-Unnamed_33
Caption: Multimedia component 1

Genes (33): B4GALT6 CRISPLD2 RBMS3 IL17RC DAB1 SMPDL3A LARP6 ZDHHC20 TCF4 SFRP2 OLFM2 CYP7B1 MALT1 MMP17 DNASE1L1 TLR3 TMEM119 FRAS1 SPOCD1 HIGD1A CD302 ELMO1 SLCO4C1 HNRNPA2B1 PDE3A MET BCL2L1 GPRC5C SNRPE GLIS1 PI15 EFS RAMP1
Column: mmc1.xlsx-ChEA_IR_IGH_NGH-Unnamed_34
Caption: Multimedia component 1

Genes (27): SFRP2 FRAS1 RAMP1 SEMA3D AKAP9 PABPN1 TCF4 SMPDL3A PLXDC2 EZR SLCO4C1 CD302 CRYAB PI15 ELMO1 BCL2L1 ACVR2A TLR3 DAB1 EEF1A2 SNRPE MAF SDK1 GLIS1 PDE3A SLC7A2 RBMS3
Column: mmc1.xlsx-ChEA_IR_IGH_NGH-Unnamed_35
Caption: Multimedia component 1

Genes (28): TMEM119 MAF SNRPE ANO4 IL6 C7 TBC1D1 TMEM168 KIT RAMP1 PDE3A GPRC5C MET FRAS1 RBMS3 BCL2L1 MMP17 SFRP2 TCF4 OSTN H4C6 SCUBE3 ACVR2A PI15 IGF2BP1 CD302 ABCB5 EZR
Column: mmc1.xlsx-ChEA_IR_IGH_NGH-Unnamed_36
Caption: Multimedia component 1

Genes (25): CD302 H4C6 AKAP9 TLR3 TCF4 SMPDL3A IGF2BP3 TNFRSF10D DAB1 ACAN MAF ZNF704 RBMS3 OSTN MMP17 EZR BCL2L1 CD1D TGFBR1 SFRP2 MET OLFM2 GPC1 SNRPE F3
Column: mmc1.xlsx-ChEA_IR_IGH_NGH-Unnamed_37
Caption: Multimedia component 1

Genes (20): IGF2BP3 LARP6 KIT IL6 RBMS3 CD302 MAF SMPDL3A APOB RAMP1 AR GPRC5C IL33R TCF4 PDE3A MMP17 GPC1 MET BCL2L1 SLCO4C1
Column: mmc1.xlsx-ChEA_IR_IGH_NGH-Unnamed_38
Caption: Multimedia component 1

Genes (18): ZNF423 DAB1 SCUBE3 MICALL1 RAMP1 H4C6 ELMO1 N4BP2 CD302 SFRP2 LRFN4 PI15 FOXC2 APOB EEF1A2 ACVR2A RBMS3 BCL2L1
Column: mmc1.xlsx-ChEA_IR_IGH_NGH-Unnamed_39
Caption: Multimedia component 1

Genes (14): FRAS1 CLEC3B PDE3A ZNF423 RGS20 SNRPE RBMS3 TCF4 SRSF10 DAB1 SMPDL3A CRISPLD2 LRRC4C POPDC3
Column: mmc1.xlsx-ChEA_IR_IGH_NGH-Unnamed_40
Caption: Multimedia component 1

Genes (11): ZNF704 CD302 RAMP1 HNRNPA2B1 IGSF8 RUNX1T1 FRAS1 LEP DYNC1I1 LRRC4C BCL2L1
Column: mmc1.xlsx-ChEA_IR_IGH_NGH-Unnamed_41
Caption: Multimedia component 1

Genes (12): SPATA13 GPRC5C BCL2L1 IGF2BP1 ANGPT4 KIT ELMO1 CD151 SFRP2 N4BP2 TTC14 GPM6B
Column: mmc1.xlsx-ChEA_IR_IGH_NGH-Unnamed_42
Caption: Multimedia component 1

Genes (10): RGS20 HNRNPA3 RGS19 SNRPE DYNC1I1 SLCO4C1 AKAP9 RUNX1T1 PCDH9 KIT
Column: mmc1.xlsx-ChEA_IR_IGH_NGH-Unnamed_43
Caption: Multimedia component 1

Genes (8): SEMA3D CD302 FZD3 GSN ELMO1 SNRPE GADD45A ZNF423
Column: mmc1.xlsx-ChEA_IR_IGH_NGH-Unnamed_44
Caption: Multimedia component 1

Genes (9): GSN SLC16A12 PDE3A GPRC5C TMEM119 PCDH9 MET HTRA4 LRRC4C
Column: mmc1.xlsx-ChEA_IR_IGH_NGH-Unnamed_45
Caption: Multimedia component 1

Genes (10): TCF4 RAMP1 GADD45A NTN4 GABRA5 TSPAN1 PDE3A FMO1 RBMS3 IGF1
Column: mmc1.xlsx-ChEA_IR_IGH_NGH-Unnamed_46
Caption: Multimedia component 1

Genes (7): LIN7A EZR BCL2L1 PLXDC2 IGF1 LGI4 GSN
Column: mmc1.xlsx-ChEA_IR_IGH_NGH-Unnamed_47
Caption: Multimedia component 1

Genes (8): GABRA5 TNFRSF10D MET GNG11 RBMS3 GLIS1 ADAM33 KAZALD1
Column: mmc1.xlsx-ChEA_IR_IGH_NGH-Unnamed_48
Caption: Multimedia component 1

Genes (7): SDK1 MX2 SLC7A2 LARP6 RAMP1 SLC16A12 ACVR2A
Column: mmc1.xlsx-ChEA_IR_IGH_NGH-Unnamed_49
Caption: Multimedia component 1

Genes (7): EPHX2 ACVR2A ACAN DAB1 SDK1 KAZALD1 TLR3
Column: mmc1.xlsx-ChEA_IR_IGH_NGH-Unnamed_50
Caption: Multimedia component 1

Genes (6): IL6 SCUBE3 BCL2L1 HOPX GNG11 TMEM119
Column: mmc1.xlsx-ChEA_IR_IGH_NGH-Unnamed_51
Caption: Multimedia component 1

Genes (5): PDE3A FAM171A2 LARP6 SDK1 DAB1
Column: mmc1.xlsx-ChEA_IR_IGH_NGH-Unnamed_52
Caption: Multimedia component 1

Genes (6): LEP NHLH1 SDK1 HOPX DAB1 OSTN
Column: mmc1.xlsx-ChEA_IR_IGH_NGH-Unnamed_53
Caption: Multimedia component 1

Genes (6): RAMP1 GPC1 TNFRSF10D BCL2L1 DAB1 FRAS1
Column: mmc1.xlsx-ChEA_IR_IGH_NGH-Unnamed_54
Caption: Multimedia component 1

Genes (35): ST6GALNAC2 SEPTIN9 CDKN1A SPOCD1 TRIM71 GADD45A TTC14 RGS19 NTN4 POPDC3 L3MBTL1 TRIL ITGA3 DUSP2 SRGN LGI4 DUSP1 SFRP4 IGSF8 FOXC2 TMEM165 C7 SLC24A3 HSPB6 SLC35A3 SCUBE3 COL12A1 CERS4 MOXD1 ZRANB2 MTUS1 LRRC58 HNRNPA3 CD40 PYGB
Column: mmc1.xlsx-ENCODE_IR_IGH_NGH-Genes
Caption: Multimedia component 1

Genes (51): CD40 TRIM71 EFS GRB14 RASL11A SLC24A3 POSTN PYGB EPHX2 FOXC2 TRIM63 TRIL RGS19 SLC16A12 FZD3 ST6GALNAC2 HTRA4 TERF1 TTC14 HNRNPA2B1 ZRANB2 IGSF8 DUSP2 CDKN1A BMI1 POPDC3 L3MBTL1 EGFL6 HNRNPA3 AKR1B1 COL12A1 ANGPT4 SRGN SEMA3D DUSP1 MOXD1 ITGA3 ZDHHC20 CD151 GLYCTK WDR41 HSPB7 MBNL2 LEP HSPB6 NTN4 TPM2 GDI1 SLC35A3 LRRC58 ETS2
Column: mmc1.xlsx-ENCODE_IR_IGH_NGH-Unnamed_6
Caption: Multimedia component 1

Genes (65): EFS RNPEP HAPLN1 BMI1 POSTN HSPB6 RGS19 PYGB AKR1B1 ZDHHC20 CDKN1A ITGA3 SERPINB9 TRIL DUSP2 LEP MOXD1 GSN PCDH9 GDI1 PCMTD2 SLC16A12 EGFL6 WDR41 COL12A1 MX2 TRIM63 TCF21 ETS2 NTN4 CD151 EPHX2 TERF1 LGI4 ACTG2 SEMA3D MTUS1 PLXDC2 SLC35A3 ZRANB2 FZD3 CD40 OLFM2 OLFML1 GABRA5 GRB14 RGCC POPDC3 IGSF8 FOXC2 CERS4 CD1D SLC24A3 KLHL31 MAF HNRNPA3 ST6GALNAC2 KCNAB1 GLYCTK RPA2 RASL11A TRIOBP ISM1 PSPH HTRA4
Column: mmc1.xlsx-ENCODE_IR_IGH_NGH-Unnamed_7
Caption: Multimedia component 1

Genes (73): ACVR2A POSTN GLYCTK TSPAN1 SMPDL3A LIN7A SEMA3D GABRA5 STMN2 TCF21 ASGR1 ZRANB2 RGS19 NTN4 IL17RE SLC35A3 TRIOBP CYP7B1 COL12A1 PYGB CLEC3B TERF1 FOXC2 WDR41 TRIL EGFL6 ST6GALNAC2 FZD3 MTUS1 GSN SLC16A12 TAFA2 HSPB7 ITGA3 BMI1 MBNL2 ETS2 AKR1B1 GADD45A DUSP2 MX2 GLIS1 PABPN1 ZDHHC20 XRCC1 FMO1 CRISPLD2 PCDH9 HTRA4 PCMTD2 RASL11A RPA2 SLC24A3 SCUBE3 KAZALD1 IGF2BP3 RARRES2 GRB14 CDKN1A HSPB6 CD40 MALT1 TPM2 GDI1 SLC7A2 DUSP1 KCNAB1 NCKAP5 EPHX2 STON2 ANGPT4 ISM1 AVPR1A
Column: mmc1.xlsx-ENCODE_IR_IGH_NGH-Unnamed_8
Caption: Multimedia component 1

Genes (74): HTRA4 TCF21 CD151 NTN4 EPHX2 SCUBE3 IL17RC OLFML1 CD40 ZDHHC20 IL17RE N4BP2 ETS2 MTUS1 ACTG2 PABPN1 MX2 RGS19 GABRA5 RNPEP SDK1 PCMTD2 LIN7A TMEM168 ANK3 ADAM33 TRIL GABRE SLC7A2 TMEM165 HSPB7 SCN9A HSPB6 STMN2 TRIOBP XRCC1 SLC7A13 TERF1 ABCB5 GLYCTK PDE3A F3 AKR1B1 RARRES2 RASL11A IGF2BP1 EFS ISM1 CYP19A1 SLC24A3 CD1D RPA2 ZRANB2 GDI1 SERPINB9 BMI1 IGF2BP3 PCDH9 ST6GALNAC2 GRB14 GADD45A MALT1 ITGA3 STON2 WDR41 NCKAP5 CDKN1A COL12A1 ACAN TSPO DUSP1 MBNL2 SLC16A12 HNRNPA3
Column: mmc1.xlsx-ENCODE_IR_IGH_NGH-Unnamed_9
Caption: Multimedia component 1

Genes (80): SLC24A3 CLEC3B APOL1 SCN9A GABRA5 TGFBR1 TCF21 HTRA4 RPA2 TRIL MTUS1 STMN2 DUSP1 RASL11A PCMTD2 CD1D GNG11 COL12A1 TMEM243 AKR1B1 MALT1 LGI4 SEMA3D IL17RC TRIOBP MX2 TMEM119 C7 XRCC1 EFS NTN4 GDI1 CYP19A1 ADAM33 ABCB5 STON2 ST6GALNAC2 WDR41 TBC1D1 LRRC4C ZDHHC20 IGF2BP3 PCDH9 ZNF83 DYNC1I1 SLC16A12 PABPN1 HOPX SDK1 BMI1 GLIS1 HSPB7 ACVR2A SLC35A3 SIPA1L1 IGF1 HSPB6 LIN7A ISM1 ASGR1 GLYCTK SCRN2 SCUBE3 ITGA3 CD38 RARRES2 TPM2 F3 SLC7A2 NCKAP5 ACAN POSTN EPHX2 ZNF704 ETS2 GRB14 TERF1 FAM171A2 ANO4 ANK3
Column: mmc1.xlsx-ENCODE_IR_IGH_NGH-Unnamed_10
Caption: Multimedia component 1

Genes (78): KCNAB1 IGF2BP3 LIN7A SCN9A LARP6 TPM2 ADAM33 PCMTD2 HTRA4 SLC16A12 GRB14 RNPEP MTUS1 TMEM243 ASGR1 ACVR2A CD38 MX2 LRRC4C SFRP2 TCF21 TMEM165 HIGD1A COL12A1 AR PABPN1 SERPINB9 HSPB6 SCRN2 DYNC1I1 ZNF704 OLFML1 MALT1 SFRP4 FAM171A2 KAZALD1 RASL11A RPA2 FAM111A NCKAP5 IER3IP1 RARRES2 EFS TAFA2 ETS2 HAPLN1 SDK1 ISM1 BMI1 HOPX HSPB7 TERF1 TRIL STON2 EPHX2 ACAN SCUBE3 ANO4 TRIOBP ACTG2 GLYCTK SEMA3D TSPO SLC7A2 F3 NTN4 IGF1 CD1D RUNX1T1 DUSP1 ITGA3 STMN2 PLXDC2 GLIS1 WDR41 DUSP2 XRCC1 TBC1D1
Column: mmc1.xlsx-ENCODE_IR_IGH_NGH-Unnamed_11
Caption: Multimedia component 1

Genes (86): KCNAB1 HSPB7 ACTG2 CYP19A1 LIN7A RNPEP RUNX1T1 GABRE RASL11A SRSF10 AKR1B1 IGF2BP3 SDK1 APOL1 BMI1 TTC14 OLFML1 MX2 TPM2 SERPINB9 STON2 SCN9A TRIL SPOCD1 TERF1 ANO4 ZNF704 TGFBR1 APOB CYP7B1 TCF21 RC3H1 IGF1 NCKAP5 STMN2 EFS TBC1D1 ENC1 SCUBE3 DYNC1I1 IER3IP1 GNG11 GLIS1 AR TAFA2 ASGR1 SCRN2 GPC1 KLHL31 ISM1 TRIOBP SNRPE H1-3 SFRP4 PCMTD2 CD1D IL17RE COL12A1 ETS2 AVPR1A HTRA4 TSPO RGS20 ENPP4 KAZALD1 SLC35A3 ACVR2A SLC7A2 LRFN4 LRRC4C PLXDC2 FAM111A MTUS1 GLYCTK TMEM168 CLEC2B EPHB3 NTN4 RPA2 C7 WDR41 HIGD1A TMEM165 HAPLN1 ADAM33 GRB14
Column: mmc1.xlsx-ENCODE_IR_IGH_NGH-Unnamed_12
Caption: Multimedia component 1

Genes (89): ENPP4 UTP20 IGF2BP1 TERF1 NCKAP5 SPOCD1 IL17RE HTRA4 XRCC1 AR IER3IP1 FRAS1 H4C6 IL33R GPM6B TGFBR1 TRIOBP TMEM168 KLHL31 STMN2 STON2 FAM171A2 FAM111A RPA2 EFS SCN9A MICALL1 GRB14 ASGR1 ANO4 GLYCTK OLFML1 OLFM2 SCUBE3 RASL11A NHLH1 F3 TMEM165 TMEM243 SIPA1L1 SFRP4 ISM1 TBC1D1 ETS2 NTN4 GLIS1 CEP290 GSN SERPINB9 IL17RC CLEC2B DYNC1I1 CYP7B1 CLEC3B LIN7A TAFA2 WDR41 LARP6 IGF2BP3 ACVR2A CYP19A1 HOPX PABPN1 SLC7A2 MTUS1 ENPP5 BMI1 CD38 CRISPLD2 PLXDC2 HSPB7 TTC14 ENC1 PCMTD2 MAF IGF1 TSPO ZNF704 ACAN TCF21 RUNX1T1 GABRE IL6 H1-3 SCRN2 HAPLN1 DUSP2 GNG11 AVPR1A
Column: mmc1.xlsx-ENCODE_IR_IGH_NGH-Unnamed_13
Caption: Multimedia component 1

Genes (86): IL6 TMEM168 ZNF704 H1-3 TMEM165 ACTG2 KCNAB1 CD38 F3 SFRP2 TSPAN1 GNG11 MALT1 GLIS1 OLFML1 SIPA1L1 EGFL6 BMI1 RNPEP AGFG2 STMN2 ITGA3 TRIOBP AVPR1A IER3IP1 SCN9A PSPH SLC7A2 PLXDC2 NCKAP5 XRCC1 ANO4 ETS2 SPOCD1 KLHL31 RGS20 SFRP4 GPM6B CYP7B1 AR RUNX1T1 TMED7 SCUBE3 PCMTD2 HIGD1A PABPN1 TAFA2 KAZALD1 IL33R LRRC4C LRFN4 ACAN FAM171A2 EFS IGSF10 GLYCTK CLEC3B CERS4 MICALL1 HAPLN1 DYNC1I1 TBC1D1 SDK1 CLEC2B ISM1 FRAS1 EPHX2 SCRN2 ASGR1 LEP LIN7A APOL1 GRB14 TERF1 DUSP2 GABRE HOPX IGF2BP1 SLC16A12 PCDH9 IL17RE ENPP5 LARP6 NTN4 ENPP4 CRISPLD2
Column: mmc1.xlsx-ENCODE_IR_IGH_NGH-Unnamed_14
Caption: Multimedia component 1

Genes (98): CLEC2B CYP19A1 LIN7A TMEM165 TMEM243 ASGR1 TBC1D1 IL6 HIGD1A FAM111A PCMTD2 GLYCTK KAZALD1 MTUS1 ENPP4 N4BP2 AR SFRP4 UTP20 FRAS1 POSTN SLC7A2 MYH2 ISM1 CD38 ACTG2 RNPEP PDE3A SCN9A SCRN2 AVPR1A SPOCD1 LRFN4 PLXDC2 FAM171A2 SRGN MALT1 ZRANB2 ACVR2A H1-3 EEF1A2 IGF2BP3 BMI1 CD1D GLIS1 RUNX1T1 TSPO ZNF704 TRIOBP IL17RE C7 F3 NHLH1 TNFRSF10D IGF1 CERS4 KCNAB1 HAPLN1 IGF2BP1 ITGA3 TSPAN1 ENPP5 SIPA1L1 KLHL31 DAB1 LARP6 RGS20 ACAN SCN3A CYP7B1 TGFBR1 PCDH9 LRRC4C TAFA2 GABRE AGFG2 HOPX CLEC3B SCUBE3 MAF EFS ETS2 DUSP2 TCF21 COL7A1 OLFML1 MX2 GPC1 MICALL1 ANO4 GRB14 SDK1 CEP290 DYNC1I1 PABPN1 NCKAP5 APOL1 TMEM168
Column: mmc1.xlsx-ENCODE_IR_IGH_NGH-Unnamed_15
Caption: Multimedia component 1

Genes (90): FAM111A GSN TSPAN1 CD38 PSPH TSPO TERF1 H1-3 ENC1 EPHB3 TRIM63 ENPP4 OLFML1 AKAP9 FRAS1 TMEM168 GPC1 SPOCD1 SFRP2 SCUBE3 UTP20 GABRE F3 BMI1 PCDH9 NCKAP5 ACAN LARP6 TMEM243 LIN7A FAM171A2 EEF1A2 SIPA1L1 ENPP5 SCN9A ETS2 AR CLEC2B SCRN2 MTUS1 ANGPT4 CLEC3B GNG11 ACVR2A RUNX1T1 HAPLN1 N4BP2 SLC7A2 ACTG2 EPHX2 CRISPLD2 SFRP4 DAB1 DUSP2 TRIOBP EFS POSTN DYNC1I1 AGFG2 SCN3A MYH2 C7 PCMTD2 LRRC4C MAF NHLH1 IL6 CYP7B1 HNRNPA2B1 FZD3 KAZALD1 SLC7A13 TAFA2 ISM1 ZNF83 HOPX PABPN1 TBC1D1 IL17RE COL7A1 MALT1 ITGA3 GRB14 IGF2BP3 MMP17 GLIS1 EGFL6 LRFN4 GLYCTK SRSF10
Column: mmc1.xlsx-ENCODE_IR_IGH_NGH-Unnamed_16
Caption: Multimedia component 1

Genes (90): HOPX SIPA1L1 FZD3 EPHX2 N4BP2 FAM171A2 TRIM63 H1-3 TMEM168 LEP AR UTP20 SCRN2 ZNF704 SFRP4 RGS20 CYP19A1 APOL1 CERS4 CD38 PCDH9 APOB TGFBR1 SCN9A MX2 IL6 MICALL1 SLCO4C1 RUNX1T1 COL7A1 CLEC2B CEP290 PFKL EPHB3 CD1D GABRE TMED7 TMEM243 ENPP5 MTUS1 ITGA3 DYNC1I1 LRRC4C SRSF10 GLYCTK KIT DAB1 PDE3A SCUBE3 GLIS1 EEF1A2 OLFML1 GRB14 IGF2BP1 ENC1 STON2 ZNF521 SLC35A3 IL17RC PCMTD2 IGSF10 LRFN4 GSN ZRANB2 TERF1 SLC7A2 AGFG2 ISM1 FAM111A TBC1D1 CLEC3B C7 SFRP2 DUSP2 MAF TSPO BMI1 EFS SDK1 ZNF83 CRISPLD2 AKAP9 TAFA2 GABRA5 RNPEP IGF2BP3 NCKAP5 SRGN LARP6 KLHL31
Column: mmc1.xlsx-ENCODE_IR_IGH_NGH-Unnamed_17
Caption: Multimedia component 1

Genes (95): TBC1D1 IGF2BP1 SLC7A2 TNFRSF10D ZNF83 SFRP2 HOPX SCN3A CRISPLD2 PCDH9 IGSF10 FAM111A TERF1 ANGPT4 TCF4 KCNAB1 RUNX1T1 ANO4 PABPN1 ITGA3 ADAM33 MICALL1 FRAS1 SCUBE3 DAB1 COL7A1 GABRE DUSP2 SPATA13 N4BP2 GRB14 ASGR1 NCKAP5 SCN9A RARRES2 SCRN2 EPHX2 FZD3 TGFBR1 AR TMEM119 SLCO4C1 H1-3 IGF2BP3 ACVR2A MYH2 TPM2 B4GALT6 MAF GPM6B PCMTD2 MTUS1 CERS4 KIT TLR3 ACAN OLFML1 TTC14 SIPA1L1 SRGN SFRP4 PDE3A CD38 EPHB3 ZRANB2 LARP6 GLYCTK TMED7 CYP7B1 RNPEP TMEM168 ZNF704 DYNC1I1 EGFL6 MX2 TSPO LEP ENPP5 CLEC2B C7 DUSP1 LRRC4C IL6 ENPP4 GSN AGFG2 KLHL31 GADD45A EFS FAM171A2 AKAP9 POSTN EEF1A2 APOB UTP20
Column: mmc1.xlsx-ENCODE_IR_IGH_NGH-Unnamed_18
Caption: Multimedia component 1

Genes (95): PFKL GLIS1 EFS ZNF704 CYP7B1 EPHX2 MX2 ITGA3 SCN3A MAF FAM171A2 EGFL6 TERF1 GSN TBC1D1 BCL2L1 PDE3A ENPP5 ACAN KAZALD1 PCDH9 GADD45A TCF4 IL33R SDK1 FZD3 ANK3 RGS20 AKAP9 IGF2BP3 IGF1 POSTN ANO4 FRAS1 LGI4 SIPA1L1 SFRP2 SLCO4C1 RNPEP B4GALT6 PSPH N4BP2 COL7A1 GABRE ACVR2A TAFA2 AGFG2 ENC1 TMEM168 GLYCTK LRFN4 EPHB3 APOB HNRNPA2B1 MMP17 ZRANB2 HAPLN1 MTUS1 GPM6B LEP RUNX1T1 IGF2BP1 NCKAP5 NHLH1 DYNC1I1 ENPP4 ANGPT4 MBNL2 TTC14 UTP20 PABPN1 ACTG2 TSPO SLC16A12 CD38 SCRN2 GRB14 SNRPE TMED7 TMEM119 GPC1 DUSP2 TGFBR1 SCN9A SRSF10 XRCC1 LRRC4C TPM2 CRISPLD2 ZNF521 IL6 OLFML1 HOPX SFRP4 TRIM63
Column: mmc1.xlsx-ENCODE_IR_IGH_NGH-Unnamed_19
Caption: Multimedia component 1

Genes (95): ZNF521 F3 RPA2 TCF4 MICALL1 TMEM168 KCNAB1 LRFN4 AGFG2 SFRP4 SLC16A12 CEP290 TSPO TGFBR1 MYH2 TMEM119 ADAM33 FRAS1 SCN3A SCN9A IGF2BP3 GLYCTK GSN SPOCD1 SLCO4C1 XRCC1 GRB14 NCKAP5 ENPP5 ZNF83 GABRE RNPEP ENPP4 TRIOBP CERS4 EPHX2 SERPINB9 GABRA5 TERF1 TBC1D1 SNRPE ANGPT4 LRRC4C CLEC2B CD38 SPATA13 TAFA2 APOL1 POSTN MTUS1 EEF1A2 H4C6 GPC1 FAM171A2 H1-3 HNRNPA3 ZNF704 PLXDC2 CRISPLD2 GNG11 GPM6B OLFML1 ETS2 NHLH1 SCRN2 IL17RC IL6 EPHB3 MX2 MET FAM111A COL7A1 PDE3A LGI4 N4BP2 DYNC1I1 MAF BCL2L1 RUNX1T1 PCMTD2 SRGN TPM2 IGSF10 TMEM165 TSPAN1 RBMS3 CYP7B1 TMED7 TRIM63 IL17RE IGF2BP1 ENC1 GPRC5C ITGA3 SDK1
Column: mmc1.xlsx-ENCODE_IR_IGH_NGH-Unnamed_20
Caption: Multimedia component 1

Genes (94): TERF1 SFRP2 TPM2 CD302 ZNF423 FAM171A2 RC3H1 ACVR2A F3 IGF2BP1 GPM6B CRYAB EGFL6 SCN9A MX2 TBC1D1 TTC14 PCDH9 ZNF521 IGSF10 GLYCTK KAZALD1 ENC1 POSTN HNRNPA3 ITGA3 CEP290 CYP7B1 EEF1A2 HOPX DAB1 ENPP5 XRCC1 RAMP1 EPHX2 IL17RE EFS HNRNPA2B1 ENPP4 NCKAP5 FZD3 FAM111A RPA2 TSPO COL7A1 GNG11 UTP20 PSPH GRB14 SRGN SPATA13 SERPINB9 APOB SLC35A3 SRSF10 CD38 TMED7 MET SPOCD1 DYNC1I1 B4GALT6 ANGPT4 TLR3 IGF1 IGF2BP3 SDK1 SLC16A12 TAFA2 SCN3A PDE3A SNRPE MBNL2 BCL2L1 LRRC4C CERS4 RBMS3 GSN ZNF704 EPHB3 SCUBE3 KCNAB1 PFKL RGS20 SCRN2 SLCO4C1 ADAM33 EZR LGI4 RUNX1T1 CRISPLD2 DUSP2 RNPEP SLC7A2 AR
Column: mmc1.xlsx-ENCODE_IR_IGH_NGH-Unnamed_21
Caption: Multimedia component 1

Genes (95): ENPP5 RARRES2 LARP6 N4BP2 SRGN IL6 ENPP4 TBC1D1 CD38 OLFM2 PCDH9 ACAN RPA2 RUNX1T1 SFRP4 H4C6 GNG11 TSPAN1 EGFL6 CYP7B1 UTP20 RAMP1 MET SPATA13 RC3H1 GPRC5C TRIOBP TMEM119 COL7A1 OLFML1 GPC1 DUSP2 LEP FRAS1 CRYAB LRRC4C CD302 ELMO1 RNPEP GADD45A TLR3 AKAP9 SLC16A12 PSPH BCL2L1 MTUS1 SPOCD1 ACVR2A FAM111A SMPDL3A SCN9A SCRN2 EPHB3 ANK3 SERPINB9 CEP290 CERS4 DYNC1I1 RGCC HOPX ZNF704 NCKAP5 ANO4 GSN IGF2BP3 DAB1 ADAM33 GPM6B TERF1 TSPO ITGA3 KAZALD1 ZRANB2 RBMS3 IL17RE SLC35A3 EPHX2 IGF2BP1 GABRE AR MMP17 TAFA2 TPM2 POSTN RGS20 SCN3A PLXDC2 TRIM63 GLYCTK DNASE1L1 SDK1 TCF4 GABRA5 EEF1A2 TGFBR1
Column: mmc1.xlsx-ENCODE_IR_IGH_NGH-Unnamed_22
Caption: Multimedia component 1

Genes (86): IL17RC N4BP2 DNASE1L1 AR SFRP2 CD38 SRSF10 PDE3A GABRE TAFA2 TPM2 AVPR1A ZRANB2 FZD3 DYNC1I1 ENPP5 AGFG2 SCN3A TRIM63 CRISPLD2 TLR3 UTP20 GPM6B F3 PCDH9 C7 CEP290 SLC16A12 LARP6 TBC1D1 ITGA3 TMEM119 PLXDC2 RUNX1T1 APOB MTUS1 LGI4 TGFBR1 FAM111A AKAP9 H1-3 CRYAB COL7A1 SMPDL3A IGSF10 TNFRSF10D DUSP1 SCRN2 KCNAB1 FRAS1 ANO4 TSPO ANGPT4 LRRC4C EZR TERF1 APOL1 SFRP4 NCKAP5 FAM171A2 CLEC2B IGF2BP3 PSPH MX2 SERPINB9 CYP7B1 GABRA5 EGFL6 RARRES2 ADAM33 OLFM2 LRFN4 GLYCTK HOPX ENPP4 IL17RE ACVR2A GSN KIT EPHB3 SDK1 B4GALT6 RPA2 EPHX2 GNG11 GPRC5C
Column: mmc1.xlsx-ENCODE_IR_IGH_NGH-Unnamed_23
Caption: Multimedia component 1

Genes (84): IL17RE FMO1 SFRP2 AR SCN3A F3 TCF4 AGFG2 H1-3 TAFA2 B4GALT6 SFRP4 DNASE1L1 ANO4 DYNC1I1 SLC16A12 CLEC2B LARP6 LRFN4 MAF BCL2L1 MICALL1 CEP290 NCKAP5 GPM6B XRCC1 EPHB3 TMEM119 ANK3 CD302 CERS4 RGS20 RARRES2 EFS DUSP1 TPM2 IL17RC ADAM33 RUNX1T1 FRAS1 COL7A1 RGCC SNRPE FZD3 N4BP2 PSPH PFKL DUSP2 PDE3A TSPO EPHX2 GLYCTK RBMS3 CRISPLD2 RPA2 ENPP5 TSPAN1 ELMO1 AVPR1A LEP MTUS1 SERPINB9 KAZALD1 TBC1D1 SMPDL3A GNG11 SPATA13 IGF1 GABRA5 RAMP1 MET CYP7B1 SDK1 TNFRSF10D ANGPT4 TLR3 GABRE IL6 MX2 LGI4 ITGA3 H4C6 TERF1 IGSF10
Column: mmc1.xlsx-ENCODE_IR_IGH_NGH-Unnamed_24
Caption: Multimedia component 1

Genes (78): ANK3 EPHX2 ENPP4 COL7A1 SFRP4 IGF2BP1 MTUS1 ADAM33 GABRE CD302 SLCO4C1 GPC1 SMPDL3A GPRC5C EZR XRCC1 CEP290 HOPX DNASE1L1 IGF1 AGFG2 KAZALD1 RUNX1T1 GABRA5 N4BP2 TAFA2 AVPR1A FRAS1 FZD3 OLFM2 SDK1 GPM6B EPHB3 ACVR2A SLC16A12 RBMS3 TGFBR1 LRFN4 PDE3A GLYCTK H4C6 MET FAM111A BCL2L1 GNG11 CLEC2B TTC14 AR IL17RE PSPH POSTN B4GALT6 DYNC1I1 RAMP1 PCDH9 F3 DUSP2 SPATA13 SCN3A MX2 TBC1D1 TLR3 SERPINB9 EEF1A2 LARP6 KCNAB1 ANGPT4 SFRP2 TPM2 RARRES2 CYP7B1 NCKAP5 ANO4 ENPP5 IGSF10 TSPAN1 EGFL6 IL6
Column: mmc1.xlsx-ENCODE_IR_IGH_NGH-Unnamed_25
Caption: Multimedia component 1

Genes (76): EPHB3 FAM111A HOPX CERS4 IL6 SFRP2 KCNAB1 AR GPRC5C RPA2 PCDH9 OLFML1 SCN3A TLR3 TPM2 BCL2L1 GABRA5 CLEC2B GNG11 KAZALD1 SFRP4 CRISPLD2 SPATA13 XRCC1 SLC16A12 TBC1D1 TERF1 SLCO4C1 RUNX1T1 PDE3A RARRES2 PFKL ZRANB2 DUSP2 SERPINB9 SDK1 FZD3 PSPH MTUS1 IGF2BP1 ANO4 SAA1 ACVR2A TAFA2 KIT SPOCD1 TNFRSF10D COL7A1 CYP7B1 LRFN4 DNASE1L1 SMPDL3A EPHX2 TMEM119 LRRC4C AVPR1A DAB1 IGSF10 APOB FMO1 IL17RC AGFG2 GLYCTK ENPP5 NCKAP5 MX2 DYNC1I1 H4C6 ANK3 OLFM2 RBMS3 F3 RAMP1 LARP6 EGFL6 ANGPT4
Column: mmc1.xlsx-ENCODE_IR_IGH_NGH-Unnamed_26
Caption: Multimedia component 1

Genes (64): LRFN4 KCNAB1 FRAS1 AVPR1A APOB GLYCTK RARRES2 GABRA5 TBC1D1 SLCO4C1 EZR CLEC2B TLR3 ACVR2A DNASE1L1 RPA2 IL17RE CRYAB PCDH9 IGF2BP3 SFRP4 GPRC5C KAZALD1 SLC16A12 EEF1A2 GNG11 EPHB3 TNFRSF10D OLFM2 MMP17 COL7A1 IGSF10 ANK3 GPM6B SFRP2 F3 RUNX1T1 TPM2 TERF1 B4GALT6 FZD3 IGF1 BCL2L1 MTUS1 SDK1 CYP7B1 ELMO1 ADAM33 TSPAN1 ITGA3 GSN HOPX AR LARP6 FMO1 MX2 SPATA13 KIT EGFL6 LEP RAMP1 CRISPLD2 DUSP2 H4C6
Column: mmc1.xlsx-ENCODE_IR_IGH_NGH-Unnamed_27
Caption: Multimedia component 1

Genes (64): DAB1 TGFBR1 EPHX2 LEP IGF2BP1 CD302 LARP6 SLC16A12 COL7A1 RARRES2 CRISPLD2 GPRC5C SNRPE SMPDL3A ANK3 CYP7B1 PCDH9 DUSP2 OLFM2 SPATA13 DNASE1L1 TBC1D1 EPHB3 TMEM119 MAF HOPX HNRNPA2B1 LRFN4 SLC35A3 ACVR2A MTUS1 APOL1 F3 XRCC1 IL17RE IGSF10 MET AVPR1A AR SFRP2 GABRA5 ADAM33 SFRP4 FRAS1 EEF1A2 EGFL6 PLXDC2 RBMS3 LGI4 SPOCD1 TPM2 MX2 SLCO4C1 CRYAB GNG11 MMP17 CEP290 MYH2 SERPINB9 TLR3 PDE3A SDK1 RUNX1T1 KIT
Column: mmc1.xlsx-ENCODE_IR_IGH_NGH-Unnamed_28
Caption: Multimedia component 1

Genes (59): OLFM2 LRFN4 IGF1 FRAS1 TGFBR1 PFKL BCL2L1 PLXDC2 XRCC1 TLR3 TERF1 MET GABRA5 KCNAB1 RARRES2 H4C6 EZR GPRC5C RAMP1 CYP7B1 TBC1D1 MMP17 TTC14 LGI4 MX2 RUNX1T1 CD302 RPA2 SNRPE PCDH9 AR ANO4 IL6 SLC16A12 RGCC DNASE1L1 SLCO4C1 ELMO1 RBMS3 LARP6 EEF1A2 SFRP2 IL17RC KIT ZRANB2 SFRP4 IGSF10 GNG11 CRISPLD2 MTUS1 COL7A1 MAF PI15 B4GALT6 ANK3 HOPX ACVR2A SMPDL3A SDK1
Column: mmc1.xlsx-ENCODE_IR_IGH_NGH-Unnamed_29
Caption: Multimedia component 1

Genes (53): F3 LARP6 DAB1 MTUS1 FZD3 ADAM33 TPM2 TGFBR1 FRAS1 RBMS3 KIT ELMO1 SMPDL3A EZR PDE3A ANO4 RARRES2 IL6 DUSP2 CRISPLD2 IL17RE IGF1 SPOCD1 IGSF10 SLC16A12 LEP SLCO4C1 PLXDC2 SFRP2 CYP7B1 SAA1 COL7A1 GPRC5C SERPINB9 KCNAB1 MYH2 TMEM119 CRYAB TBC1D1 ITGA3 TLR3 EEF1A2 GABRA5 H4C6 DNASE1L1 HOPX RAMP1 OLFM2 KAZALD1 AR SDK1 AVPR1A BCL2L1
Column: mmc1.xlsx-ENCODE_IR_IGH_NGH-Unnamed_30
Caption: Multimedia component 1

Genes (48): CRISPLD2 MET TPM2 MX2 EPHX2 FAM111A SNRPE ACVR2A PCDH9 CYP7B1 KIT GPRC5C SLCO4C1 FRAS1 BCL2L1 MAF SERPINB9 TLR3 F3 DAB1 IL17RC IGSF10 DNASE1L1 HOPX ANK3 SDK1 PFKL CD302 SPATA13 PLXDC2 TNFRSF10D CLEC2B PDE3A SFRP4 ELMO1 AR GNG11 RBMS3 AVPR1A ITGA3 TMEM119 OLFM2 B4GALT6 LARP6 H4C6 EEF1A2 KCNAB1 TBC1D1
Column: mmc1.xlsx-ENCODE_IR_IGH_NGH-Unnamed_31
Caption: Multimedia component 1

Genes (46): IGSF10 FOXC2 IGF1 CYP7B1 COL7A1 ACVR2A CRISPLD2 RAMP1 KIT F3 SLC16A12 TPM2 GPRC5C IL6 ITGA3 PLXDC2 CLEC2B EZR AR FRAS1 ELMO1 CD302 SAA1 TLR3 MYH2 SDK1 KAZALD1 FAM111A IL17RC CRYAB DAB1 SLCO4C1 SFRP4 SFRP2 TBC1D1 SPOCD1 HOPX AVPR1A RBMS3 ANK3 SNRPE BCL2L1 PDE3A EEF1A2 LRFN4 FMO1
Column: mmc1.xlsx-ENCODE_IR_IGH_NGH-Unnamed_32
Caption: Multimedia component 1

Genes (45): SFRP2 DAB1 B4GALT6 NTN4 COL7A1 AVPR1A RPA2 MTUS1 CLEC2B AR PI15 KIT MAF PLXDC2 HOPX RGCC GNG11 SLCO4C1 KAZALD1 IGSF10 TLR3 L3MBTL1 CRISPLD2 TMEM119 MMP17 DNASE1L1 FAM111A GPRC5C SDK1 ANO4 BCL2L1 SMPDL3A TGFBR1 GABRA5 RBMS3 PDE3A IL6 ELMO1 MET FRAS1 XRCC1 SFRP4 RAMP1 F3 LRFN4
Column: mmc1.xlsx-ENCODE_IR_IGH_NGH-Unnamed_33
Caption: Multimedia component 1

Genes (41): COL7A1 AR SMPDL3A CRISPLD2 LGI4 SFRP4 KIT SLC16A12 CD1D FAM111A RAMP1 CD302 BCL2L1 MET GNG11 F3 SLCO4C1 EEF1A2 SPATA13 SERPINB9 CRYAB LEP PLXDC2 LRFN4 L3MBTL1 SLC7A2 DAB1 IL17RC SFRP2 ELMO1 SDK1 GPRC5C HOPX POPDC3 OLFM2 CLEC2B MAF TGFBR1 ACVR2A TBC1D1 RBMS3
Column: mmc1.xlsx-ENCODE_IR_IGH_NGH-Unnamed_34
Caption: Multimedia component 1

Genes (33): LEP HOPX TLR3 HIGD1A RGCC CD302 SLCO4C1 SDK1 SEMA3D SFRP4 L3MBTL1 CRISPLD2 OLFM2 AVPR1A IGSF10 TBC1D1 BCL2L1 F3 MET IL6 SPATA13 POPDC3 PDE3A SMPDL3A FRAS1 B4GALT6 MMP17 EEF1A2 MAF TMEM165 LARP6 DAB1 IGF1
Column: mmc1.xlsx-ENCODE_IR_IGH_NGH-Unnamed_35
Caption: Multimedia component 1

Genes (32): PDE3A OLFM2 IL6 TMEM119 MAF SFRP2 POPDC3 DAB1 SLCO4C1 RBMS3 CYP19A1 IGF1 SLC24A3 KIT LARP6 COL7A1 ACVR2A RAMP1 EFS TLR3 SMPDL3A GPRC5C SDK1 MET ELMO1 CRISPLD2 GNG11 IGSF10 TBC1D1 TGFBR1 ANK3 HTRA4
Column: mmc1.xlsx-ENCODE_IR_IGH_NGH-Unnamed_36
Caption: Multimedia component 1

Genes (32): COL7A1 LARP6 GPRC5C EZR H4C6 ELMO1 TBC1D1 SFRP4 SLC7A2 LEP F3 SPATA13 SFRP2 SMPDL3A PDE3A ZNF704 OLFM2 CRYAB DAB1 B4GALT6 CRISPLD2 MAF CD302 FRAS1 IGF1 HTRA4 TLR3 GNG11 EEF1A2 AR RAMP1 NTN4
Column: mmc1.xlsx-ENCODE_IR_IGH_NGH-Unnamed_37
Caption: Multimedia component 1

Genes (32): IGF2BP3 OLFM2 GPRC5C CRYAB LIN7A MET AR ELMO1 LRFN4 SFRP2 RAMP1 SLCO4C1 L3MBTL1 CD302 IGSF10 BCL2L1 EEF1A2 LEP TLR3 NTN4 IL6 CRISPLD2 SNRPE SMPDL3A SLC7A2 FRAS1 LARP6 KIT SCUBE3 MMP17 ANO4 SPATA13
Column: mmc1.xlsx-ENCODE_IR_IGH_NGH-Unnamed_38
Caption: Multimedia component 1

Genes (24): GLIS1 B4GALT6 EEF1A2 SFRP2 MMP17 LRFN4 RAMP1 FOXC2 CYP7B1 TLR3 SFRP4 RGCC EFS ACAN GPRC5C COL7A1 ACVR2A L3MBTL1 SDK1 MAF KIT UTP20 SLCO4C1 CD1D
Column: mmc1.xlsx-ENCODE_IR_IGH_NGH-Unnamed_39
Caption: Multimedia component 1

Genes (27): GPC1 LRFN4 ELMO1 IGSF10 TLR3 PDE3A MAF BCL2L1 LRRC4C H4C6 KIT HTRA4 SFRP2 FOXC2 ZNF704 GPRC5C CLEC2B MET SCUBE3 EZR CRISPLD2 AR CD302 F3 SLCO4C1 EEF1A2 CYP19A1
Column: mmc1.xlsx-ENCODE_IR_IGH_NGH-Unnamed_40
Caption: Multimedia component 1

Genes (23): BCL2L1 DNASE1L1 ELMO1 EEF1A2 COL7A1 AR CRISPLD2 PDE3A SMPDL3A MICALL1 NTN4 SPATA13 GABRE RGCC FRAS1 SLC24A3 TBC1D1 SLCO4C1 GLIS1 FAM171A2 AKAP9 APOB CD302
Column: mmc1.xlsx-ENCODE_IR_IGH_NGH-Unnamed_41
Caption: Multimedia component 1

Genes (18): LIN7A DYNC1I1 ACAN MET SDK1 NTN4 ELMO1 LRRC4C CRISPLD2 PDE3A MMP17 TLR3 EEF1A2 OLFM2 CLEC3B EZR KIT DAB1
Column: mmc1.xlsx-ENCODE_IR_IGH_NGH-Unnamed_42
Caption: Multimedia component 1

Genes (19): SNRPE APOL1 PDE3A GPRC5C FZD3 GPM6B EFS SFRP2 SLCO4C1 B4GALT6 ELMO1 TMEM119 LIN7A CD1D RAMP1 CD302 KIT MAF TLR3
Column: mmc1.xlsx-ENCODE_IR_IGH_NGH-Unnamed_43
Caption: Multimedia component 1

Genes (17): FRAS1 TMEM119 MET C7 SMPDL3A RAMP1 CRYAB CD302 SLC7A2 DAB1 MMP17 EZR DYNC1I1 GPRC5C MX2 PI15 ACAN
Column: mmc1.xlsx-ENCODE_IR_IGH_NGH-Unnamed_44
Caption: Multimedia component 1

Genes (14): CRYAB RUNX1T1 EZR SLC16A12 TTC14 RBMS3 SCUBE3 EEF1A2 GPC1 GPRC5C FAM171A2 B4GALT6 SAA1 SPATA13
Column: mmc1.xlsx-ENCODE_IR_IGH_NGH-Unnamed_45
Caption: Multimedia component 1

Genes (13): LRRC4C PCDH9 MMP17 FZD3 H4C6 ZNF704 TLR3 B4GALT6 EFS GABRE MET ELMO1 SLCO4C1
Column: mmc1.xlsx-ENCODE_IR_IGH_NGH-Unnamed_46
Caption: Multimedia component 1

Genes (13): PCDH9 SLCO4C1 GPRC5C GLYCTK CRYAB RBMS3 PLXDC2 GPC1 TLR3 RAMP1 BCL2L1 IGF2BP3 GPM6B
Column: mmc1.xlsx-ENCODE_IR_IGH_NGH-Unnamed_47
Caption: Multimedia component 1

Genes (13): H4C6 ZNF423 MET IGF2BP1 GABRA5 GPM6B SMPDL3A GPRC5C ELMO1 MX2 GNG11 ANGPT4 BCL2L1
Column: mmc1.xlsx-ENCODE_IR_IGH_NGH-Unnamed_48
Caption: Multimedia component 1

Genes (10): TLR3 RAMP1 BCL2L1 FZD3 DYNC1I1 DNASE1L1 SLC16A12 HOPX GPRC5C GABRE
Column: mmc1.xlsx-ENCODE_IR_IGH_NGH-Unnamed_49
Caption: Multimedia component 1

Genes (8): H4C6 GSN FRAS1 DYNC1I1 TLR3 GABRA5 GNG11 IGF1
Column: mmc1.xlsx-ENCODE_IR_IGH_NGH-Unnamed_50
Caption: Multimedia component 1

Genes (7): CLEC2B PLXDC2 GABRA5 HOPX LRRC4C GPM6B EPHX2
Column: mmc1.xlsx-ENCODE_IR_IGH_NGH-Unnamed_51
Caption: Multimedia component 1

Genes (6): DAB1 ACVR2A RARRES2 RUNX1T1 GNG11 APOB
Column: mmc1.xlsx-ENCODE_IR_IGH_NGH-Unnamed_52
Caption: Multimedia component 1

Genes (7): SDK1 SLC16A12 LARP6 LEP ANGPT4 PCDH9 ADAM33
Column: mmc1.xlsx-ENCODE_IR_IGH_NGH-Unnamed_53
Caption: Multimedia component 1

Genes (7): TMEM119 FZD3 ADAM33 RPA2 RARRES2 FAM111A HOPX
Column: mmc1.xlsx-ENCODE_IR_IGH_NGH-Unnamed_54
Caption: Multimedia component 1

Genes (7): IL6 FAM111A IGF1 RAMP1 ADAM33 GABRA5 ACVR2A
Column: mmc1.xlsx-ENCODE_IR_IGH_NGH-Unnamed_55
Caption: Multimedia component 1

Genes (5): CLEC2B PLXDC2 SLCO4C1 LRFN4 EPHX2
Column: mmc1.xlsx-ENCODE_IR_IGH_NGH-Unnamed_56
Caption: Multimedia component 1

Genes (6): HOPX LRFN4 PDE3A SLCO4C1 SLC16A12 ACVR2A
Column: mmc1.xlsx-ENCODE_IR_IGH_NGH-Unnamed_57
Caption: Multimedia component 1

Genes (6): FRAS1 RAMP1 IGF1 LARP6 SDK1 PDE3A
Column: mmc1.xlsx-ENCODE_IR_IGH_NGH-Unnamed_58
Caption: Multimedia component 1

Genes (5): GNG11 SAA1 DAB1 TNFRSF10D COL7A1
Column: mmc1.xlsx-ENCODE_IR_IGH_NGH-Unnamed_59
Caption: Multimedia component 1

Paper: PMC6308911 (part 4 of 4)
